Paper: PMC5664647
Source: Rummagene, which extracts columns of genes from supplementary tables. Genes are given as human symbols even where the study used another organism, and not in the table's order.

Column: ijerph-14-01146.nxml--Gene
Caption: statistically significant GEI results are displayed in Table 3 for rectal cancer risk and **Table 4**  Effects of gene-environment interactions significant at 5% level between gene-specific trees and environmental factors on rectal cancer survivalKDR538 (67.6%)CXCR1160 (21.2%)245 (32.5%)TLR2512 (67.7%)EGR2EGFR
Genes (5): KDR, TLR2, EGFR, CXCR1, EGR2
